Gene lists read by software from the paper's tables and supplementary files (Rummagene). Names were converted to human gene symbols, whatever the organism studied; row order is not kept.

Genes (6): TRPA1, TRPV1, TRPV4, TRPM8, TRPV3, TRPV2
Column: v1.xml-Table_1-TRP_channel

Paper: PMC7412871
